Paper: PMC8452764 (part 1 of 2)
Source: Rummagene, which extracts columns of genes from supplementary tables. Genes are given as human symbols even where the study used another organism, and not in the table's order.

Column: 41467_2021_25683_MOESM4_ESM.xls-PCIF1_KO-Unnamed_5
Caption: to control cells were considered to be m6Am peaks (Fig. 3c and Supplementary Data **2**)  Supplementary Data 2
Genes (1694): LPAR5, CMAS, CCR7, P4HA2, CUL1, BIVM, ZNF770, NTNG2, TIAM2, ADAR, SLC49A4, SLU7, UBN2, MNX1, SMC1A, DHRS3, FBXO46, PTP4A1, OSBPL11, RACK1, TLCD3B, NHLH1, P3H4, RGL4, ZDHHC14, TCHP, DYRK2, PURA, PIK3R1, ZNF30, GPR155, RHBDD1, GLTPD2, FAT1, PITX2, ASB6, ACACA, SPSB3, ERAP2, MBP, ASF1A, DNAJC14, PNMA1, PCDH12, CES2, TBC1D1, RHOH, CHSY1, PHPT1, MTO1, ARL13B, KDM1A, SLC22A5, TMUB2, SLC33A2, LNPK, IRX3, RUNX2, ST20-MTHFS, GPR107, DSN1, RTKN, METTL25B, IFNAR1, PRPF40B, GADD45B, NTMT1, ZNF26, ANKHD1, KANK3, MIMS1, CNOT6, BIRC2, ZFP69B, ATG7, YME1L1, BEND4, TMEM267, NHLRC4, SCAMP4, TXNL1, ZNF483, ACP6, BCL2L13, TICRR, PIK3R5, SEMA4G, AKT1S1, FOSL2, ST8SIA4, GOLPH3, ARHGAP11A, LRFN3, NPB, MINDY1, STK32C, NFE2L1, SF1, LRRC8E, ZNF581, PCSK5, IP6K2, UFSP1, IMP3, KBTBD2, ESPNL, SLC12A6, ZSWIM4, NDST1, CHTOP, PRKCH, INTS12, CSNK1D, TMEM185B, ZFYVE19, RNF26, LZIC, DTX1, DCUN1D5, RNF168, PRRT1, FAM120B, PDCD4, ST3GAL2, UNC13B, DRC10, SHLD3, ANKRD42, ARPC5L, DCAF16, MINDY3, ZNF324, ANAPC1, ZNF843, CAAP1, RAB3IP, TSC22D2, PPWD1, EML2, CSKMT, U2AF2, PPP2R5B, LPAR6, MIDN, ELMOD3, PTCH1, IER2, DPH5, QNG1, COQ4, ASXL1, OR10K1, SPOCK2, HNRNPH1, ASH1L, PPP2R5E, RSRP1, UAP1, CD81, NBPF14, EEIG1, KLF7, MAPKBP1, C9orf40, NEK9, CASKIN2, JARID2, TTBK2, RNF166, COMT, CNTROB, KHNYN, ACAD11, IRAK4, DECR1, HERPUD2, RNF130, TSSK3, JRKL, TMEM115, SNX5, ZNF518B, DNAJB1, ZNF256, MAPK8IP3, POLR1D, MAP2K5, HAVCR2, H2BC6, SCAND1, GLS, ZNF775, RHOG, RUMY2, GGPS1, SAC3D1, PIDD1, PCSK7, ARL4C, MYCL, BMP1, CCDC18, NFIA, SLC49A3, KDM5A, AMD1, RPN2, GLUL, ERCC5, SLC25A28, SCFD2, BSG, AJUBA, DHX32, ZNF75A, TNFSF13, WDR53, SPHK1, LEPROTL1, CHMP3, FKRP, PSPC1, LDB1, TP53INP1, SH3RF3, EXTL2, PHF8, MMRN2, KANSL1, CDK19, RAB21, KAT6A, RUSC1, TRERF1, CLN8, CA11, TASOR, LENG8, FMNL3, RNF44, PNRC1, TRIM47, PSD4, FASTKD5, C6orf120, LIG4, ST3GAL1, SMARCE1, LTB4R, KSR2, BCL7C, LRRC10B, TAF12, SHPRH, AUTS2, MAN1A2, KLHL20, LRR1, HOXB3, EIF5, CDKL3, C6orf89, XPO1, ZNF599, SETD5, ARMC5, TNPO2, NDST2, UQCC3, RABGEF1, KAT6B, ARHGEF17, UBN1, ARK2N, TBC1D31, DENND2A, KIF3C, EEF1D, ATAD2B, ZNF687, IGF2BP1, BRD10, NBR1, CEP68, CDK17, TMEM121B, ZNF276, DNAJB4, CNPY4, CDC50A, EEF1AKMT3, EAPP, ZSCAN22, GSPT1, IFT46, MLEC, PCDHB3, MAN1C1, CTNS, MRPS17, HUNK, JUN, MAP9, BRD3OS, KCTD1, PAFAH1B1, L3HYPDH, TSC22D4, KIAA0513, YIPF3, FRMD4B, ZNF446, PRKAG2, RAB43, LAIR2, SETD2, ZNF611, WNK1, UBXN4, YBEY, AGAP1, TKFC, TAF7, ERBIN, GPR132, RAB40B, JOSD1, ANKRD37, SPAG4, EIF1AD, RAD9A, DLL1, POU4F1, CSPP1, SOX1, CCDC82, SCAF11, UBR2, SIRT4, TEX264, DCAF7, TOR1AIP2, RPL22, HAUS3, NFATC4, PTGER4, BCL2, SLC41A1, ENDOV, RAB33A, TCP11L2, CTBP1, NKTR, ANKRD36, STARD7, MOB3C, TTC3, MGAT4B, GTF2A1, VPS9D1, RPL7, ROCK2, NAA38, USP9X, SDK2, SHB, SLC25A38, TIGD7, DEXI, WTAP, LYSMD1, MTRES1, MISP3, CLBA1, H1-0, PYGO2, DGKA, CHMP1B, PNPLA6, GEMIN4, IQCN, RBM6, ITPR2, DNAAF10, IL23A, CLDN4, EGLN3, ARHGEF9, JPH1, CLDN9, ARF6, RUBCN, ZFP41, KATNAL2, RUMY3, IFIT5, ZBTB47, RDH10, CSAD, ZNF862, PIK3IP1, SCGB2B2, KIAA0040, PRKACB, HOXD13, ZNF529, TRAPPC6B, MYO18A, TACC1, ZBED3, PABPN1, PFKFB2, CCDC69, SLC39A3, TMPPE, PPP6R1, ZBTB45, RAB35, C1orf159, PAX6, COASY, ZBTB43, PLA2G12A, TRAPPC8, RBPJ, SNX19, ONECUT2, BCAN, PCF11, CSNK1G2, CD320, NUDT13, GPAT4, ROCK1, HMX3, MYC, FKBP14, ATP5IF1, TRIM34, SGPP1, PHF23, MYL5, PTTG1, SMAD4, GRAMD1B, ZNF500, TRPV1, SIPA1L3, NXPE3, STX4, CASP9, TOB1, ZNF568, GARRE1, ZNF397, POMGNT1, ANKRD10, S1PR3, LRIF1, DLX1, LMO4, KBTBD11, ZBTB10, SLC2A11, ZNRF2, GNAZ, KLHL23, QTMAN, ACIN1, WDR24, FOXJ3, GPR137, ZSWIM1, AFF2, POC1B, PCGF5, SERF2, SH3YL1, SESN1, ACTR2, OTUD4, DUSP16, TMEM179B, KLF13, MAP3K2, ZNF706, EPOP, HECTD1, RUNX1, ZFY, PIP5K1A, TNFRSF10B, ERMP1, JRK, ARAP2, RASSF3, GPR162, SPHK2, SLC25A24, LNP1, SGMS1, LIMD2, FAM185A, B3GNT4, GFUS, GAS2, DNAI4, CDK11A, MEX3A, MAGEH1, TIMMDC1, ZNF248, LOXL2, TTLL4, VPS45, CMTM1, SMIM15, CLN5, BCL2L2, PIGM, E2F8, FAF2, POM121C, C19orf73, ZNF514, SCAF4, OGFR, SYNPO2, CYB561A3, IER5, TULP4, DYNLT2, POU3F2, ZNF713, EMC9, ARHGAP21, FUT8, SCRN3, ANXA2R, PPP4R3A, IPO8, RGL1, KCTD12, ELF1, GET4, TRIM4, NFKBIE, SAP30, TNKS2, ZNF48, B9D1, PRKCE, KHK, CHD9, FBXL5, ARID1A, GYPC, PLCG1, SLC1A5, ARL4A, VDAC1, CPEB4, EXT1, SACS, RAPGEF6, LIN54, FOXRED2, ZNF217, UST, CAMTA2, TRIM24, PDP2, EPB41, ZNF846, ACTA2, ARLN, LRFN4, VPS29, UBALD1, SCRN2, TMEM165, TRO, UBXN2A, SASH3, C21orf58, ZMYM5, JMJD1C, TLNRD1, ZNF213, DLX4, ZC3H11A, LRRC1, SFMBT1, PPP1R3E, SLC19A1, METTL4, RPN1, HAGHL, SLC24A1, ZNF146, MRPS21, POLN, GNL1, ISG20L2, MEN1, ABL2, GVQW3, ANKLE2, DNASE1, GTPBP8, BEAN1, ZNF668, CLHC1, REPIN1, EPB41L2, DNAJA2, FBXO41, TMED5, MIB2, HECTD4, ADNP, KCNA3, SCIMP, C1QL4, ARHGAP11B, RPTOR, SBK1, SLC38A1, PIGW, CLPB, PCNX4, MICAL1, DPYSL2, ELOVL5, CRY1, ANKRD27, TXNRD3, THOP1, IRF3, RIDA, FAM32A, PRRT4, SMARCD2, PRKRIP1, ACTN4, VEZF1, RBM42, CHPF2, DDX6, ITGA1, NECTIN1, FTH1, GCNT1, ABHD16B, ANKRA2, NOP2, ZNF580, ZNF398, ADGRF3, MIDEAS, TM9SF2, PPP1R37, ZHX1, NUP153, R3HDM1, RAPGEF2, FAM227A, S100A13, C8orf44-SGK3, CIDEB, SLC4A11, FOXO4, ZBTB21, PKD2, NOVA1, PSMA5, MCUR1, CIRBP, CHRNB1, SLC10A7, MSH6, PNMA2, KLHL21, ATP11C, LEF1, CLDN12, EXTL3, TNFAIP3, SLC26A1, GOPC, RBBP6, ANAPC13, SMAD6, HMGN4, CDHR2, INO80D, PTEN, TOB2, CDH4, NUTM2A, TRIM16, BRF1, TRIM8, AKNA, NRDC, CPAP, TAFA2, ZNF407, BCL11A, RO60, UXT, ZBED6, JPH2, FITM2, ARHGAP25, AKIRIN2, NAV1, AP5M1, DERPC, TREX2, DCUN1D2, KBTBD6, GOLGA4, EIF3L, NUBP1, MAL, OVOL1, RILPL1, CDYL, SLC9B2, STOX2, PPP1R3B, UBE2M, ZNF165, MBLAC2, ZNRF1, C1orf216, PDE6B, ZNF444, RNF40, IKZF5, GCLC, HCN3, GPBP1, ZFC3H1, CTSA, ZNF101, TP53, URI1, ACBD6, QKI, AKT1, CYP2R1, GPR63, RGS9BP, TUBGCP6, MOAP1, ILRUN, IMPA2, DHX38, RBM7, EVA1B, TAPBPL, FASTKD1, TRIM56, SLC35A4, MARVELD1, ZNF287, BPTF, OGFOD2, NR1H2, MID1IP1, OSGEPL1, PARP9, GOLGA1, MRPL28, TFCP2, SEPHS1, SHARPIN, AVPR2, FAM120AOS, FADS1, KIF22, MICA, OSGIN2, HNRNPUL1, ZNF831, AADAT, PUS7L, RTN4IP1, IKZF2, MBNL2, CENPS, OXSR1, PIK3R2, DYNC1LI1, TTC32, KIRREL2, NFE2L2, RAB33B, SLC16A14, ANKRD34A, SYT12, CPNE1, FOXO3B, MGAT1, SLMAP, LMNB1, MGAT4A, TAOK3, TRIM73, FGF11, GGA1, FGFR1, ZNF440, SMTN, HPS4, POLR1B, ZNF891, NUTM2E, DSE, BMPR2, MKNK1, YIPF6, SRGAP2B, RELCH, MARCHF9, LYSMD4, RIC8A, SNX16, BIVM-ERCC5, CD2AP, TRIB2, STK11, MTPN, CCDC14, POU3F3, ZNF79, AURKAIP1, ZNF584, AMIGO3, TENT2, PAQR4, SAPCD2, PIWIL4, UCN, TDP2, DENND10, MEPCE, ODF2L, MAN1A1, ZNF875, FANCB, PDE3B, PPP1R10, AFTPH, FBXO36, MACF1, MDH1, ARPC5, MMP14, PRPF31, GFOD2, LRRC34, SENP3, FEM1B, SMAD3, WDR33, TAB2, EHBP1, EGLN2, UTP14C, RASD2, TTC23, IKZF1, ZNF75D, ZMAT2, TCEAL9, IGSF3, ZNF714, SERINC4, RER1, ABL1, FAM234A, ZBTB39, DENND3, KDM4C, NFKBIA, ZNF92, C2orf76, ZCCHC9, GRK3, HDHD3, GTF2E1, JUNB, TDRKH, FMC1, ATP2B4, ITPKB, TMPO, MTCP1, SARAF, EED, ARIH1, SCAMP3, LBH, LRRN1, SNX14, CHML, PXN, NEIL1, MTFR1L, USP51, ZNF250, PPP2R1A, GAS1, RSPRY1, SDCCAG8, PCYT1A, LPAR2, SLC35E4, STAMBPL1, FBXW2, POC1B-GALNT4, WDR6, ABTB2, KIAA0753, VASP, SPATC1L, LDAF1, TANK, NCOA5, MINAR1, ZNF439, PLEKHG2, IL17D, PNRC2, IRF2BPL, ZNF777, PANK2, ALCAM, MDGA1, ZKSCAN4, C4orf50, ALOX15, CLUH, MAP3K11, CELF1, CEP57, FBXW5, PPP1R3D, FYTTD1, PCGF2, ABCB6, DDX3X, YWHAH, PHKA1, FZD3, PCGF3, HHIP, WDR5B, KCNMB4, ZNF438, PPFIA4, ZNF83, PAN2, RUBCNL, ATP7B, TRIM39, SH3BP5L, PNPLA8, WDR47, ATXN7L3B, CDKN2C, TSKU, DGKZ, ZNF607, PRKD3, ARPP21, MOGS, STK25, TRAPPC2L, LIMA1, CYB5D1, MFSD11, TUT7, AHCYL2, IRF2BP1, HCST, SRCIN1, FIZ1, SRGAP3, YBX1, CHD7, MON2, EMX1, ZNF638, INAFM2, PFN1, FOXJ2, CDC37, UBA5, CHMP7, HOMER1, ESR2, LRRC37B, SRR, NBPF11, RCOR2, CGGBP1, MASTL, TSGA10, ZNF805, CALML4, B4GALT4, KANK2, LMF1, ZFP30, FBXO8, PDGFC, HIVEP2, EOGT, HNRNPDL, DNAJC10, MID1, ZNF367, MTCL1, TNRC6C, USP44, IVD, C16orf86, NAA80, ATP5PF, PTPMT1, SEPHS2, TXNDC12, ZNF621, FLVCR1, SLC39A9, SLC8B1, PBX3, TMC6, PEX2, SIPA1, RASSF1, LRRD1, CCDC171, EXO5, MRM1, SLC37A1, SPRTN, TMSB4Y, PPM1K, ZKSCAN5, UBE4B, SLC12A2, MYCN, IFTAP, SLX4, AGRN, ZBTB11, ETS1, MC1R, SRF, SLC1A4, KHDC1, ARSA, ZRANB1, SLC35E3, SEPTIN9, ITPR3, QTGAL, ARHGAP31, ZNF345, NFATC1, BCS1L, DSTYK, MAP3K9, KRABD2, CEBPB, SLC35G2, CAMK2D, WDCP, ADAT3, MYNN, TRIM44, ZNF106, ATRNL1, CFLAR, NF1, DNHD1, GDPGP1, FBXL19, SMAD5, ABTB3, GJD3, ZNF449, VAV2, FAM78A, ZSCAN32, OTUD5, CYREN, NDUFC1, GLB1L3, TGFB1, GTF3C4, METTL13, FLI1, PHLPP1, PICALM, LMBRD2, TMCC1, PYGB, ALKBH5, ZNF420, EFNB1, LDLRAD4, SAV1, DR1, HS6ST1, H1-10, PHYH, KLHL24, SPSB1, KCTD9, AIMP1, BCLAF3, SLC5A6, DCLRE1A, MORC2, TRIM36, ZNF839, GINS3, SPCS3, MRFAP1L1, SMPD1, ARSG, KMT2E, KIAA1958, TCF19, TWNK, LAIR1, C17orf67, ARHGEF6, TP53I13, CCDC200, TNPO3, PAX9, PRR14, CSNK1G3, KCNJ11, ZNF23, LBX2, SLC5A3, ING5, RASSF5, SOD2, SLC4A2, P2RX1, CALU, TRAF1, HOXA1, FLAD1, HCFC1, NDUFA13, CARD8, NMI, PPP3CA, SIX5, SOX4, RORB, TAF2, PAK1, OXR1, ZNF783, PEX16, GDPD5, ANKRD50, P2RX5, MSANTD4, EXD2, SLC22A4, FOXN2, C2orf68, CERT1, FTL, CC2D1A, FBXO45, MYH10, IVNS1ABP, MYO19, HIC1, PSMB1, OGA, RCSD1, KIF5B, TMEM131, HSFX2, WEE1, LCMT2, RBM4B, ARSB, SLC7A11, ASAP2, FNDC3A, RNF150, GPRIN1, LRP12, PPM1L, CDC42BPA, TMC8, KMT5B, UBE2J2, ACYP2, E2F3, TOP3A, PALB2, WDPCP, MYBL1, PIGQ, BRME1, EP300, PRR14L, SLC35C1, KDM2B, MXRA8, SAYSD1, CSDE1, TCEA2, SMAD7, TLE4, KBTBD4, AP1G2, DARS2, SLC30A1, RTEL1, EDC4, UVSSA, HIVEP3, FBXW7, SLC25A51, MBNL1, CHST7, VAMP3, CLSTN3, MAGI3, TRIM52, RELL2, ITGA4, PPP4R3B, COMMD10, CAMKK1, SNTB1, KDM2A, GSKIP, RUFY3, MGAT2, ZNF174, SOX15, PELO, PYM1, ANKRD16, ZSCAN2, ERVK3-1, FBXO5, GRK6, FMC1-LUC7L2, INTS11, NHLRC2, TRIM69, ANTXR2, MCM8, ZKSCAN2, SLC20A2, GRK4, SPIN4, ZNF260, CLMN, TIMM21, PIGC, BOLA2B, CDK8, MAP3K10, CFAP119, TSNAXIP1, TLE1, ZNF324B, WDR81, DAP3, TMSB15B, REPS1, ZFYVE16, BCL2L11, WHRN, SOCS4, ZDHHC6, MLXIP, PI16, DNAJB12, HAUS6, KCNA6, TSHZ1, PPP1R7, ZNF524, BTG1, METTL22, QRICH2, SLX1A, TACC3, WRAP53, ANKRD18A, B9D2, TNRC18, NCOR1, IGF1R, CSNK1G1, ZHX3, ELMO1, PDE8A, POLI, ATP10A, MTHFR, DUS4L, MAP3K21, LONP1, FAM20C, KLHDC4, MEGF9, MCF2L2, CSNK1A1, SLAIN2, EGLN1, GAS2L1, SP3, GFOD1, LIMD1, SLC25A6, CASP8, C11orf71, MAP1LC3B, CENPF, SLK, ZNF664, DGCR8, RAB40C, NASP, FGD4, WBP1, TBCE, ZBTB34, MAP2K1, TBC1D2, PIGA, SLC35A3, RC3H1, CYBRD1, CEACAM19, PCDH9, PHF7, LSM6, BAZ1A, IPO13, RAB10, DLK2, BCL7A, CATSPER2, ADCY9, UTP15, BICD1, ZNF740, CDC42SE1, NCK2, ARHGEF12, ZNF70, PSME4, ATAD2, TRIM41, FAM156A, RAB5A, CDK12, FARS2, ZNF197, GALNT18, RESF1, NOL3, AGBL3, MUC20, ATP6V0E2, EPHB6, BRD9, RCAN3, SLC35H1, CAB39, SCRIB, HOXC4, ZC3HAV1, DUSP1, ZFYVE28, STMN3, ZNF552, TTC7A, USP9Y, JMY, AKAP19, SC5D, UTRN, KLC2, GPN3, DXO, NAPEPLD, FEM1C, SENP6, MED26, INSIG1, ZBED5, TNFRSF6B, PYY, SLF2, RABEP2, TBX6, RUSC2, TRIP11, HIGD1A, EEPD1, RPS6KC1, STK17B, WAC, MSL1, MACROH2A1, HEATR4, GTF3C2, MFNG, RGMB, ZNF566, ATXN7L3, SEMA6C, CHD3, CHST11, YTHDC1, PHETA1, ZNF747, ZFP36L1, HBP1, P2RY8, NR2F2, PPP2R5A, MAPK7, POLR2H, TMT1A, POLR3G, ZDHHC5, SLC30A3, DDHD1, RUMY4, CCNL1, AMMECR1L, HOOK2, ERCC6L, CCDC77, CANT1, CDC42SE2, PIGG, CCDC92, KAT14, SLCO3A1, LRRC37A3, RANBP10, ZNF384, PTRH2, SAXO4, FBH1, PARP8, LRBA, ZNF347, CEP192, EPDR1, SNORC, FBXL14, OGDH, KCNMB3, TIGD4, ABCB9, EXOC8, NXF1, NBPF26, GTF3C5, MFHAS1, IRAG2, GMCL1, TMEM129, USP30, ZMAT3, MAMSTR, PPP1R16A, MSL2, AIRIM, CENPS-CORT, CACUL1, ADK, ZNF497, SAP30L, PARPBP, SLC16A1, TMBIM4, MLKL, DMAC2L, VASH1, STIM1, MYO9A, DBP, INPP5E, VCPIP1, ARID1B, MARK3, PATZ1, SPRY1, ITGA3, KCTD21, RTN4RL2, GOSR2, ZBTB25, ERAP1, U2SURP, NUTM2D, EMP3, AOPEP, SH3GLB1, CDK13, DLG2, FBRS, DPH2, USP54, SLC35E2B, ZNF33A, GTPBP3, SERF1B, PPP1R15B, ZBTB1, UBL3, GINS1, ASNSD1, FCGRT, MBTPS1, PITPNC1, SMARCC1, MRPL51, ADO, STXBP5, ADIPOR2, ABCD1, PASK, PTP4A2, TLE3, ORMDL1, GALNT3, USP36, TAF6, ANTKMT, PTPN4, NBPF10, C6orf47, ZNF763, DHX34, CDK6, CLEC11A, SQLE, SELENOI, NUDT22, ZNF785, NRN1, ZNF18, CCDC125, VPS26B, PGBD4, MTCL2, ARHGDIB, PGAM1, XXYLT1, C17orf100, GNAS, SPTBN1, SFSWAP, CMC4, CAVIN1, ZNF142, PYCR1, HSF4, SPEN, ATP7A, ITPK1, TLK2, SCNN1D, SEL1L3, ZNF263, ZCCHC2, KNTC1, HS2ST1, CFAP96, NKX2-2, THUMPD3, DYRK1A, KCNG3, PLEKHH3, PTGR3, PCED1A, MKI67, TMCC2, DDI2, IKBIP, SPN, CYB5D2, SH2B1, ARL5C, MAML3, FBRSL1, MZF1, PTMA, RREB1, SLC25A5, WRNIP1, SCD5, LRRC8D, IRX5, FNDC11, USP27X, THTPA, NIF3L1, PDE4DIP, RARA, CAPS, SMIM13, RAB3A, SECTM1, FAS, DDX24, LATS1, PHF3, INO80E, ZNF766, MCF2L, MMP15, CEACAM21, HIVEP1, FBXO34, SLC35B3, JMJD6, FAM156B, FAM110C, BRD2, ZC3H6, CREBL2, LBHD1, FOXP4, EFCAB14, MYO7B, PDP1, ZFYVE1, STRC, ARRDC2, TARBP2, PABIR1, TPRA1, REC8, RFX8, MATCAP1, EPN2, VEGFA, CAPN15, PKM, CHMP4B, LRRC23, NIT1, ADCY7, MTA2, ZFAND4, PLAGL1, ARHGAP10, SPSB4, LIG3, PLK4, PPA2, RNF111, ONECUT1, SATB2, ZNF280B, PGM1, PHLDA3, LUC7L2, ECSIT, LRRC45, TMEM259, ZSCAN29, ZNF684, AXIN1

Column: 41467_2021_25683_MOESM6_ESM.xlsx-m6Am_HIV_genes-List_4_m6Am_genes_changed_in_HIV; 41467_2021_25683_MOESM5_ESM.xlsx-m6Am_genes_changed_by_HIV-m6Am_genes_changed_by_HIV
Caption: Among **4**  Supplementary Data 4
Genes (830): EBP, NME6, PPIF, MNX1, HERPUD1, NAT1, RUVBL2, RSPH3, C14orf93, PAK1, PTTG1, CST3, HEMK1, EXTL2, OGFOD3, DDIT3, MTG1, NAP1L1, GLB1, MTX2, SAMD9L, PANX1, CEP170, TESPA1, IDI1, PNMA3, CATSPERG, PPAN, TSLP, ERCC6L, CLTB, NUDT3, CORO7, TRIM21, CLN3, RBM45, MBIP, PTPRK, EVL, ALAD, HEBP2, ZNF567, GSKIP, SLMAP, ZFPL1, SBDS, SLC52A2, EPHB6, RNPS1, CKS2, BIN2, ERI2, AP4B1, NUF2, GORASP1, ERVK3-1, POM121, INO80, ANKRD17, ZNF510, USP33, INCENP, NAV1, ADA, LTBP4, POT1, RPL18A, PPP1R12B, PTK2B, VPS54, LAMP3, MAN1A1, PRPF38A, GTF2IRD2B, ANKRD13A, E2F2, ZDHHC4, SOCS6, TMEM170A, ERF, CD81, ALKBH2, MAP3K7, DDAH2, CLP1, EPOP, TRIM66, MGMT, MTNAP1, GSTO1, VAPA, SNX27, PTCD1, FAXDC2, CNR2, NDUFS1, DCUN1D3, BLOC1S6, CRTC2, SH3BP5L, KCTD3, NEK1, TRIM35, HEXD, ING1, KIF15, ZNF780A, SWI5, MYADM, ZMPSTE24, BRD4, PFKM, CPEB4, ZNF749, SEPTIN9, MIPEP, BIRC2, TRIM73, TUSC2, ALKBH6, AURKAIP1, CEPT1, MYLIP, BAG6, MRPL11, PLEKHG4, TSPAN4, MFAP3, ZNF771, RORC, PDLIM2, OR3A2, COPA, ZNF711, VASH2, YIPF4, MRPS33, PRPF3, FNBP1L, ZNF547, SLC25A33, PI4KB, ANXA2R, FGD3, KIAA0513, TMF1, PIK3CA, SPINT1, NDUFAF4, CXCR4, CNOT10, GFOD2, KLF7, MYBL2, KATNB1, SEC14L1, PSRC1, HMGN1, ZNF146, SETD7, OTUD6B, ALAS1, HSD17B4, NECTIN1, ELOF1, SEC22A, SLC39A7, LRRCC1, ZNF461, TAPBP, BLTP3A, HMGB1, INTS10, HDGF, YIPF2, SBK1, TMEM138, COXFA4, CDC42, FOS, MSMO1, BMP8B, PPP2CB, TXNRD1, AGAP1, ANP32A, DARS2, TP53I11, JUND, OGN, WDTC1, CCT6A, SCAND1, THYN1, WBP11, LPAR5, RALBP1, DCAF11, ARID1A, HYAL3, TMEM132A, SRSF6, OSTC, ITGAV, MTMR1, ARHGAP11B, ETNK1, HACD3, DCUN1D2, CES3, TRIM27, TMEM39A, SPTY2D1, ZNF827, CACNB1, AVPR2, NR2F2, TPRKB, CCNC, AASS, ORAI1, ATP2A3, OGG1, PPP1R35, SLC30A5, PPT2, C16orf54, ETFDH, ZMYM2, C4orf46, ATP11B, CSNK1A1, CFAP69, PNRC1, SMPD4, RNF145, EGLN1, PSME2, PPM1F, CDKN3, TPMT, POLR2J3, FAM13B, SRR, NR1D1, DLG2, NAIF1, TAOK3, SEC23IP, PRDM4, MTFR2, ZNF428, DDX42, ZBTB6, MTERF1, RBM19, TBPL1, OSBPL7, SLC41A1, SRRM2, LBHD1, BMP2K, TRNT1, DNAJC2, ANAPC13, CNPY2, HAGH, PBRM1, NME1-NME2, ZDHHC14, SMAD7, NR1H2, TSLIG1, TBCA, DHFR, KNSTRN, VPS45, IGLL1, ZNF638, RAC1, CFAP119, EID2, ZNF668, FAM20C, TRIM16, NUCLEOLIN, ROGDI, ACADVL, GIMAP7, ADAMTS1, TMTC3, PBX4, TYSND1, ANLN, XRCC4, HPS4, GPS2, ACTMAP, EAF2, TMEM120B, ROCK2, EIF4EBP1, ELOVL5, CAPS, SLA, MMUT, CD46, GRM4, POU3F3, TLX2, GCH1, PKN1, STAMBP, ZC3HC1, PPFIA4, TMEM250, HIC2, ADA2, CDK2AP2, IKBKG, LAPTM4A, TIMM23, VPS37A, TSPYL2, BCL2, UBB, LAMTOR5, RAB1A, UBQLN1, HMG20A, SLC35G2, SLC25A20, ITGA6, C14orf39, KCNJ11, ZNF180, NSUN6, ZNF586, TXNDC5, YAF2, PSEN1, NAA38, HSPA5, ADGRV1, PCNX4, SHOC2, ADM2, AK3, SLC12A4, ARFRP1, LCP2, RLIM, PCED1A, ENO2, KLHL17, FBXL3, FASTKD5, PLCD1, CLHC1, ASB7, MAGEF1, FLAD1, ZCCHC9, ARL2, DCAF16, TMEM102, ESYT3, LATS1, BTRC, ERMAP, APTX, N4BP2L1, RPS6KB2, RPL26L1, POLR1A, RHOT2, GNG2, TRIM34, DOCK7, RBIS, P2RY1, ARAP1, UBE2H, TRIM52, THUMPD1, DIS3L2, SLC35B4, BPGM, MYC, TMEM87A, C3orf18, IRGQ, TBCB, PUM1, RNF168, YY1, CDC5L, CHCHD3, ROCK1, CEBPA, SEMA4F, DGKZ, CNOT1, KNTC1, PHF12, CLUH, VKORC1, GMNN, B3GALNT2, PNRC2, MAST4, RNF213, RBM3, WIPI2, RAB11A, P2RX4, CLPX, SLC35G1, TMEM126B, PLTP, TMEM132D, FCGRT, BAK1, AAAS, HDAC9, MTFR1, PSENEN, MAFF, GAK, STRAP, ZNF565, USP19, RAB5IF, JRK, RNF40, C14orf119, ZNF264, RSU1, GSE1, GPATCH2L, TSPYL1, ANAPC1, TTC1, ZNF490, ANKHD1, MACROD1, CCDC18, NEU3, KLC2, CLK1, ARSG, POLD3, FZD1, SATB1, KLF6, IKZF1, GTF3C4, IFI30, TGFB3, SPTLC3, UBIAD1, SLC25A16, GMPPA, LZTS2, TMPPE, NHP2, SMTN, PAF1, PPP1R8, HMGXB4, MGAT2, PARL, MTDH, CSDE1, IP6K2, FAHD1, RRP12, POLK, ZNF207, CCDC32, BLTP3B, DUSP1, PTPN6, NKX2-2, MDM4, MANBAL, PPP1CB, CNOT9, TRAM1, AKIRIN2, TDRKH, MIEF1, CDC6, MAML1, ZKSCAN5, CD1E, ASPM, ZNF460, VLDLR, AURKB, UQCC5, DIAPH3, TMEM70, TMEM39B, ACBD4, MYO19, DDX39B, SALL2, ATRAID, MTF1, ATG2B, SIPA1L3, TTC21A, ST3GAL1, GAS2, LIPE, MRPL19, MRTFA, H2AZ1, BCAS3, PGM2L1, KIF2A, PKN3, STX6, SNX9, NME1, OFD1, IQGAP3, NINJ2, TST, NBPF3, TCOF1, NDN, B3GALT9, FAM114A2, APBB3, RBM23, RPL36, TBC1D19, RPAP3, PNISR, CNEP1R1, ZNRD2, RARA, GANC, DNM1, RNPC3, TMCO1, LGALS8, PIGW, SPIN2B, IL16, PHLDA1, ST3GAL2, DCAF5, TAF8, CENPI, SNX14, BCL9L, OSBPL11, YWHAG, ACADM, GUCD1, LMTK3, VTI1B, ERCC6L2, DGAT1, TAF1C, OSR2, FBXO30, VARS1, EMC9, AKNA, SP4, SPIN4, TTC9C, ZNF317, DBP, CELSR2, AKT2, B9D1, MGAT4A, LYRM1, FASTKD4, PNKP, MTMR14, ZNF75D, RNF150, IFT27, SNX15, SOCS5, WDR75, ANKH, MKRN1, GTF3C5, NAB2, ANXA1, KMT5A, TRAF3IP3, PSMD3, BRD10, ARPP21, HOXC10, PIMREG, GGT1, ATXN2, GAPVD1, EEF1AKMT3, ARHGAP30, TRIM11, TUBB, NETO1, FAM222B, TMEM248, FAM199X, HDAC7, NSMAF, ID1, SREBF2, CORO1A, PAPOLA, GDI2, VCP, SELENOH, ZNF518B, RFC3, PABIR3, DDX31, TRAPPC6B, ARHGAP15, ZNF837, TGFB1, NHERF1, ZNF22, NUDT5, GET4, C16orf86, ORAI2, ZNF548, MAP2K3, FAM110A, KLC4, SLC25A23, FNIP1, ANKRD42, UBE2G1, PLXNA3, BCR, KNL1, TMSB15B, TRAPPC2B, DPYSL2, UBE2M, APP, NFYC, RNMT, MIMS1, SYMPK, ARHGDIA, UBE2J2, UCKL1, GIT1, ZNF211, ELF1, AKIP1, BANF1, TAB2, CKAP2, RCOR1, ANKRD54, CHMP2A, ENOX2, SKA3, RGMB, CEP41, MAPKAPK3, CMC4, FAN1, EMC3, SHC1, CFAP410, PATZ1, SLU7, ZNF562, SMARCA5, EMP3, ZNF347, HDAC8, PEX13, HNRNPH3, SEC11A, GGNBP2, AGO1, DENND1A, TSHR, PTPRF, SAPCD2, FBN1, RDH10, ARFIP2, NRROS, WAS, TRUB2, QNG1, MTR, ZCCHC8, BAG2, ZBTB33, APC, HOXD13, ZSCAN18, AFF3, ITGAL, GPI, ANKRD13C, GGA2, MIB2, TMEM128, XRCC5, SNRPB, PABPC4, EOLA2, TAF15, ZNF227, LAIR1, TKFC, BNIP2, ZNF44, SNRPA1, MLXIP, EHMT1, POLR1G, FBXW8, ZGRF1, BRD2, CCT2, PPM1H, COX5A, ZKSCAN1, JADE2, NEDD1, FHIP2A, EIF1AD, ETS1, CYP2U1, GTF2H4, APOLD1, MAT2B, CTH, CFAP298, CEP63, PYGO2, UBN1, BRCA1, PLSCR1, ZNF696, B4GALT6, ATF4, ADD3, TAF9, DCUN1D1, BST2, ZBTB21, POM121C, STIP1, JOSD2, YBX2, HCFC1, MRPS23, BMP4, FGD1, PDE6B, CSRNP2, TATDN2, ZFP36L1, GABARAPL1, SPOP, TIPARP, CD164, KAT5, FGFR1OP2, TXNL4A, HDAC6, ZFP69B, NAA16, PNMA8A, PGPEP1, TTC14, WDR7, ZNF655, MON1B, POLL, UBE3C, MED22, MAGOHB, SNUPN, WDR6, MBD3, ZNF497, EMC6, HNRNPLL, KCNC1, PIGX, SEC16A, EGR1, PUS7L, DZIP1, SLC39A1, KCTD19, HHIP, OGDH, PTCH1, PQBP1, YPEL1, RNF31, RMC1, TANK, MLLT1, DDX3X, BLOC1S5, CD1A, HNRNPD, SFMBT1, SH2B1, MOB1A, MRM1, CFAP20, MTHFS, SLC39A6, BHLHE23

Column: 41467_2021_25683_MOESM6_ESM.xlsx-TFs_from_GO_analysis-Unnamed_0
Caption: Among **4**  Supplementary Data 4
Genes (93): HOXD13, IKZF1, POU3F3, PLSCR1, ZNF22, SALL2, TLX2, DDIT3, RARA, ERF, ZNF497, MLLT1, NFYC, ZFP69B, ATF4, CHCHD3, ZNF460, ZNF211, MNX1, ZNF655, ZBTB33, CSRNP2, ELF1, ZNF780A, ETS1, ZNF227, ZNF548, E2F2, HIC2, ZNF837, HOXC10, SREBF2, MTF1, PRDM4, ZNF146, MDM4, KLF7, ZNF264, ZNF490, ZNF711, GTF2IRD2B, CEBPA, ZNF547, MAFF, YY1, MYC, EGR1, JUND, ZNF696, ZKSCAN1, ZNF562, ZNF44, PBX4, RORC, SMAD7, PATZ1, CDC5L, ZBTB21, ZNF771, FOS, NR2F2, ZNF565, ZSCAN18, NDN, ZNF668, ZKSCAN5, ZNF347, NKX2-2, BHLHE23, ZNF567, ZNF317, DBP, TBPL1, NR1D1, ZNF510, EAF2, MYBL2, NR1H2, SATB1, AKNA, ZNF461, ZNF586, ZNF180, ZBTB6, ZFP36L1, RCOR1, KLF6, ZNF207, ZNF749, SP4, MLXIP, ZNF518B, ZNF75D

Column: 41467_2021_25683_MOESM6_ESM.xlsx-TFs_from_GO_analysis-Unnamed_6
Caption: Among **4**  Supplementary Data 4
Genes (18): DDIT3, SMAD7, EGR1, FOS, RCOR1, PLSCR1, ATF4, ETS1, IKZF1, MLLT1, CEBPA, SREBF2, JUND, CDC5L, RARA, MYC, SP4, YY1

Column: 41467_2021_25683_MOESM6_ESM.xlsx-RNA_binding-RNA_binding
Caption: Among **4**  Supplementary Data 4
Genes (109): DDX31, GDI2, C14orf93, DDX39B, SNUPN, TBCA, RPL18A, TST, ANXA1, SRSF6, CDC5L, CORO1A, STIP1, DARS2, DDX42, CLUH, SELENOH, CNOT1, YY1, FASTKD4, TCOF1, HMGB1, SLU7, HNRNPH3, NAP1L1, SNRPA1, PAPOLA, SEC23IP, RNPS1, HDGF, MKRN1, PPAN, MAGOHB, MRPS23, MRM1, FASTKD5, ZGRF1, RNF40, PNISR, THUMPD1, NHP2, DNM1, BRCA1, RPL36, RBM23, DHFR, COPA, RBM45, DNAJC2, DDX3X, ATXN2, WBP11, RNPC3, APTX, NUCLEOLIN, SBDS, RBM3, CFAP20, PRPF38A, NME1, RARA, ZNF638, ZNF207, BST2, RNMT, AGO1, VCP, SRRM2, CPEB4, WDR6, ANP32A, PPP1R8, ZCCHC8, TRIM21, ANKRD17, TRNT1, MTDH, STRAP, MRPL11, CSDE1, NSUN6, ROCK2, NUDT5, ANKHD1, YWHAG, SNRPB, PRPF3, RRP12, ZCCHC9, DIS3L2, YBX2, TRUB2, JRK, PTCD1, XRCC5, MTERF1, RPL26L1, HNRNPLL, ZFP36L1, PUM1, HNRNPD, CCT6A, WDR75, TDRKH, PABPC4, PUS7L, TAF15, RBM19, EIF1AD
